Paper: PMC7691654
Source: Rummagene, which extracts columns of genes from supplementary tables. Genes are given as human symbols even where the study used another organism, and not in the table's order.

Column: Table_1.docx-0-Gene
Caption: tubulin alpha 4a (TUBA4A). Below, we discuss each gene and outline how ALS-associated mutations (**Supplementary Table 1**)  Click here for additional data file
Genes (7): SPAST, KIF5A, DCTN1, TUBA4A, PFN1, PRPH, ALS2
